Paper: PMC12249186
Gene lists read by software from the paper's tables and supplementary files (Rummagene). Names were converted to human gene symbols, whatever the organism studied; row order is not kept.

Column: cancers-17-02169.nxml-Table_3-Gene_Node
Genes (32): MAPK14, PTEN, EP300, IKBKB, TRAF6, MYD88, FYN, CCND1, GRB2, TLR4, BCL2L1, LCK, LYN, KRAS, FOS, GSK3B, RELA, CTLA4, AKT1, MAPK1, STAT3, SYK, ZAP70, BCL2, IKBKG, PTPRC, PTPN6, IL2RB, PIK3CA, NFKB1, PIK3R1, CD4
